Gene lists read by software from the paper's tables and supplementary files (Rummagene). Names were converted to human gene symbols, whatever the organism studied; row order is not kept.

Genes (6): SRD5A2 AKR1C2 SRD5A1 AKR1C3 AKR1C1 HSD17B2
Column: main.nxml--Gene; main.nxml--Unnamed_0
Caption: Table 3, Table 4, Table 5, Table 6, Table 7, Table 8, Table 9, **Table 10**  Changes in expression of genes involved in progesterone metabolism according to histopathological and clinical characteristics of endometrial cancer patientsSRD5A1SRD5A2AKR1C1AKR1C2AKR1C3HSD17B2

Paper: PMC5430149
